Source: Rummagene, which extracts columns of genes from supplementary tables. Genes are given as human symbols even where the study used another organism, and not in the table's order.

Genes (234): PLA2G10, RELA, NFAM1, NFKBIE, ACTR3B, BIRC5, SERPINB2, THY1, CD70, GPI, TNN, PSMC4, BAD, FCAR, SGK2, PLA2G4E, WRN, ADH4, ELK1, SPANXB1, MSR1, ITGB7, SMARCB1, IL25, ARNT2, ID4, PRKCE, P2RY13, IL15RA, MNAT1, CD1E, VCAN, FGF9, TNFRSF9, GNLY, NOD2, PRKAR2B, IL22RA1, ICAM2, HLA-DRB4, SPACA3, HLA-DQA2, CD200, COL27A1, CLEC14A, ZIC2, TNFSF15, LILRA3, LEPR, FBP1, CXADR, TPM1, HPRT1, DLL3, NDUFA2, UQCR10, HSPA6, H3C2, GMIP, PTTG2, SELPLG, TIE1, RORC, C8G, SHC2, AFDN, GATA2, TLR7, BATF3, SSX4, TNFSF11, SPRY2, TOP2A, FGF2, COL11A2, C3AR1, GADL1, CEBPA, SELP, TRIM21, LAMC2, HPGD, ITGA2B, MPO, RBP4, CD8B, KBTBD8, MAP3K14, PRKACG, THBS1, RPS6KA5, TLR9, CD27, CPSF7, SRR, DDIT3, FCRL2, WNT10A, C2, DTX3, DLL4, TBK1, EBI3, INHBB, IL20RA, LEFTY2, HLA-DRB5, CYP19A1, CDC14B, ITGB6, SMPD3, PCK2, FAM124B, SHC4, RASAL1, IL36R, COL5A2, RRM2, IL12RB1, CDK4, PLOD2, SMAD9, RASGRP1, NEIL1, IL13, CEBPE, PRUNE1, TBL1XR1, MASP1, ITGA5, RPTOR, VEGFB, TNFRSF11B, PPARGC1A, IL2RB, PGPEP1, ITGAX, SMAP1, RASGRF2, GADD45A, CXCR1, HSD11B1, MIA, ITGAM, TMEFF2, FLT3LG, SIGLEC8, DEFB1, MAP2K2, CEACAM3, SNAI1, TNFRSF13B, SH2D1B, MST1R, PRG2, DOCK9, GOT2, SFRP1, SFRP2, HDAC11, CXCR6, IL16, MIF, PTPN11, RAG1, PAX3, HRAS, PRF1, SMC1A, PPP3R1, SIGLEC5, IL34, TNFSF12, NANOG, NDUFB1, STAT5B, VEGFD, TFDP1, CDKN1C, FCER1A, COL4A6, NPM1, HHEX, NDUFS8, PSMB7, DUOX1, UQCRQ, POLR2J, TXK, CD22, FAP, MAP3K5, TAB1, XCR1, FN1, SKP1, MYB, COL6A3, STMN1, ETS1, GZMA, MAGEC1, LY86, PRM1, SERINC2, ALDOC, HLA-DPB1, ADAM12, ITGAV, MTF1, COL5A1, FAS, E2F4, CASP12, SIGLEC1, GRIN1, PLAU, CDC20, CXCL13, NDUFA7, P4HA1, IBSP, CD40, FGF16, MAP4K2, FGF21, MBNL1, FGF20, WIF1, PTCD2, NOX1, PPP3CB, FLT3, SIRPB2
Column: 12967_2024_5511_MOESM11_ESM.xlsx-Results-Gene; 12967_2024_5511_MOESM11_ESM.xlsx-All_Genes_detailed-gene; 12967_2024_5511_MOESM11_ESM.xlsx-TME_Tumor_Detail-gene; 12967_2024_5511_MOESM12_ESM.xlsx-Sig_DEG_PValue_0_05-Gene

Genes (1794): NDUFA3, RICTOR, CCND1, NSD2, HEY1, IL12RB2, PLA2G5, CFI, LAMP2, IGF1, FOXA1, TNFRSF10A, PAX8, MICB, PFKM, MYD88, SYCP1, FGFR3, KLRD1, ATF2, GRIN2B, COL4A5, KLRK1, MAP3K12, CEACAM6, RPLP0, IL13RA1, CDK4, DSC3, HLA-DQB1, BATF3, GMIP, ANGPTL4, CCR7, AURKA, PRKCE, PIN1, TXNIP, CCL1, CCR2, S100B, MBL2, HHIP, GNLY, SIN3A, CACNB4, TWIST1, OTOA, CACNB2, ARNT, KIT, NDUFA7, CXCR3, IL12RB1, FCAR, SF3B1, LILRB3, RAB7A, NKG7, IRF5, ANLN, TNFSF14, S100A9, OLFML2B, VCAM1, BRD4, MIB1, ALKBH3, PDGFD, OSM, NFIL3, IKBKB, PURA, BMPR1B, NDUFA1, CAPN2, FZD8, C3, INHBA, LY6E, HDAC6, SLAMF6, DLL3, PLA2G4C, CD1B, ASXL1, WT1, INPP5D, MMP1, GNG12, POLR2J, CMA1, ETS2, IL17F, PPARGC1B, IFIH1, BMI1, FLT1, ETV7, TNFSF13B, TNFRSF4, BCL2A1, ASPA, NFE2L2, CLEC4E, PDCD1LG2, RANBP2, TNFSF8, DNMT3A, F12, CDK1, MAP3K7, RPL23, ATOX1, FUT7, IL1R1, ADGRE1, WIPF1, LEP, MEN1, LY86, AKT1, CCL17, MLLT3, DTX4, NOTCH1, IL21, FZD2, CTSL, MAP3K13, DUSP4, FOXC1, GNG4, PIK3R3, POLR2H, LCK, NFATC3, AQP9, CD53, ITGB3, PTEN, SLC7A5, HMGB1, ITGAL, PTTG1, BRIP1, ZIC2, SSX1, NUF2, CYFIP2, RBL2, ARID1A, ACY1, IFNG, VTCN1, POLE2, C8A, HK1, CD81, ATF1, COL4A4, GADD45B, COX6A1, TAPBPL, ICAM2, CXCL13, RIN1, TNFRSF11A, ITK, CTSH, SELP, PRKAR1B, LILRA4, PIM1, IL18RAP, PPP2R2B, CXCR1, CD274, IFITM1, IGFBP3, BCAT1, ATP2A2, BST2, PYCR3, SMARCA4, EPM2AIP1, HLA-DRB5, PIK3R2, TREM1, CD1A, TAF3, SFRP4, IFNA1, IL1A, NCOR1, MRM2, HSPA1A, PMAIP1, HES1, IL2RG, DMBT1, CX3CR1, CFB, ITGA9, IL2, C6, PDGFRB, C2, CACNA1E, ZC3H12A, SERPING1, APC, PRKCB, CACNA2D1, IFNL1, HDAC11, MAPK1, NF2, RBP4, CNTFR, PALMD, IL7, NR4A1, ADM, PLCG2, NFKB1, AXIN1, CXCL1, RIGI, TYMP, SPOP, NFATC4, TMEM163, PTPN11, FUBP1, DUSP10, PSMB10, ARNT2, SLC11A1, SMAD4, DNAJC14, CCL13, BLVRA, CD247, WNT5A, TGFBR1, UBA7, CHAD, MX1, IL22, NDUFA2, OAS2, BMP6, RNF43, AKR1C4, WNT3A, ACVR1C, CAMP, SEMG1, BCL6, NOTCH3, PVR, MMP7, PLA2G6, MAD2L2, IL25, IFNB1, PSMB5, OAS3, ETV1, SOCS3, SH2D1A, NCR1, FZD5, TUBB, LIF, SIGIRR, NDUFB8, H3C2, SLC16A1, PRDX5, CD276, MAF, FGF13, HGF, CD79A, PASD1, PRM1, TIGIT, ANKRD28, MPPED1, SERPINB2, TPM1, MAPK11, NDUFB10, ELK1, NDUFB11, CXCR2, AXIN2, SOS1, NDC1, TNFSF18, SAMD9, PHF6, MLH1, AMBP, LAMC3, HELLS, KRT14, LAT, EIF5AL1, IGF2R, GBP1, MSR1, CALML5, FOXL2, CCL5, EGR1, CSF3, TSC1, SHC3, TLR5, PAX5, KLRC1, APOC3, CACNG1, MAP4K2, MRC1, LILRA5, AREG, C8B, LRP2, HLA-DMB, CYP8B1, TSHR, SIGLEC5, HRAS, SPN, CDC14A, HLA-DRB4, A2M, CEBPB, GNG7, RAF1, EGFR, NTHL1, PLA1A, DUOX1, JAM3, TTK, PAK5, SHC1, IL33, PPP2CB, COL1A2, IL11RA, COL6A6, SIX1, CASP12, MUC4, IRAK2, PTGER4, LRRC32, TIE1, FGF21, TOP2A, CCR6, KRT19, E2F1, THBS1, LRRN3, HLA-A, SFRP1, NGFR, SMC1B, RFC4, CREB3L3, TRAF6, MS4A1, PRAME, CDKN1A, PGM2, BLM, RPS6KA6, GPC4, MLANA, SPRED1, EIF4EBP1, KRT17, NBN, NDUFA6, CD96, COL27A1, CD160, CBLC, GATA1, PYCR2, POU5F1, IL20RA, C3AR1, CEACAM8, RPS6, FGF4, COL6A3, TNFRSF1A, RAD51, NDUFB4, IDH1, PSMD7, ADH6, GNAQ, C9, TCF3, STAT2, CD1E, UQCR10, SMAD9, GTF2H3, SIRPB2, GAGE1, NRDE2, HLA-DOA, STK11IP, KRT1, TPR, CT45A1, MYBL2, GRB7, CD83, CHEK1, IL34, COLEC12, PRF1, SFN, PDGFRA, RFC3, MAPT, IL2RA, DTX3, ERBB2, RUNX1T1, APOA1, CASP1, MAP3K5, PDCD1, PRR5, CD59, CD164, TRAF1, FZD9, LBP, SAMSN1, PLCB1, RASAL1, PLA2G1B, HDAC3, FLNC, CCR3, DUSP6, COXFA4L2, RGMB, IL9, HLA-G, ARID1B, FPR1, RORA, CD244, WNT6, PNMA1, CCL7, ZNF205, TLR4, CASP10, CD3E, MECOM, CTSW, ERCC3, CACNA2D4, FZD6, LAMA1, TNKS, CD300A, TFDP1, IFIT1, RPA3, PTPRC, CD48, CACNA1H, SETBP1, IRF3, MKI67, ENDOG, LIG4, KLRF1, POLD4, PBX3, CDH3, NOS1, CGAS, CSF3R, IL32, KMT2C, TMPRSS2, TNR, ITGA2B, LAMP3, ITGA7, LAMA5, BIRC5, PLAU, API5, MS4A4A, CPSF7, GZMM, TDO2, CD180, IL6R, MDC1, IRF2, IER3, SMAD2, DNMT1, KRT5, S100A7, INHBB, PRKACA, LCP1, IGLL1, XRCC4, FZD7, RB1, CD1C, TLX1, FASLG, GATA3, CTNNB1, TNC, PNOC, CCL8, TNFRSF9, WNT7A, NECTIN2, MRE11, LOXL2, HSPA6, LGALS9, THY1, GIMAP6, CCNB1, GADL1, PPBP, BIRC7, CDK2, MCM7, ELMO1, RELN, HLA-DOB, SSX4, MAGEA4, RAD21, GRIA3, IFI6, GOT2, FST, IFI16, AXL, PTPN5, ICAM4, GPSM3, ACTA2, DDB2, SMARCB1, HES5, COX6B1, CCNE2, HLA-C, FOXO4, IL15, DLL1, CXADR, MAGEB2, GLUD1, CDC20, BAMBI, F2RL1, SLAMF1, FPR2, TLK2, LDHA, RELA, U2AF1, DEFB134, HDAC4, ANXA1, TNFSF13, PGF, THBS4, FOXP3, AR, SPP1, DSP, BATF, TCL1B, CXCL8, TBL1XR1, WNT3, PSEN1, FH, LRP5, RASGRP1, COX4I1, PLAT, PSEN2, SGK2, H3C10, EFNA3, FANCE, TNFRSF14, NEIL1, CYBB, CDC14B, IFNA8, PF4, FGF16, SOCS1, CEACAM1, POLR1G, FYN, IRGM, MYCT1, PSMB8, LCOR, ATG7, TACSTD2, USP9Y, DUSP1, BRCA1, IL6, FBXW7, MXI1, PPP2R2C, PLCE1, TICAM1, ZBTB16, IL23R, CXCL3, HDAC10, FANCA, ALDOA, DGLUCY, JAG2, VEGFB, NOG, IL1B, RASGRP2, PMS2, HIF1A, HOXA10, PTCRA, SPRY1, LTA, CTLA4, CCNO, MAP3K14, ITGA8, S100A12, CCND2, NFKB2, MAP2K2, CDKN1C, PRC1, CXXC5, PKMYT1, FCRL2, SLC25A1, PUM1, RIMKLB, TLR7, FGF9, IL17B, ROPN1, OAS1, PGPEP1, CD9, TLR8, PCK1, CCL4, TNFRSF11B, SLC1A5, ADGRE5, ITGA5, DEFB1, CRABP2, MED12, ITGA2, BRD7, DKK2, PDZK1IP1, PRKX, IFIT2, PRKDC, MASP2, MUTYH, SERPINA1, TBX21, CYLD, ITGA1, CREB1, LILRB4, LFNG, BMP7, GOT1, H3-3A, ALCAM, SIGLEC1, IRS1, LTK, TXK, GRB2, RAD51C, MST1R, RPL7A, RELB, ATP5F1D, BRAF, KIF2C, ERCC2, PPL, MBNL3, ITGA6, NUP107, OLR1, CCRL2, ABL1, COL24A1, COL5A1, WIF1, APOL6, CD58, SERPINH1, TLR1, PSMB9, HCK, IKBKG, NSD1, FGF1, UBE2T, RYBP, HDAC5, CASP9, PPARGC1A, SOX11, NPM2, ATM, MPL, ARG2, APOC2, GZMB, CD63, CDKN2D, FUT5, PCK2, CREB3L4, JUN, PEBP1, C8G, SNAI1, LAIR2, MAPK12, WNT10A, FAM124B, RUNX3, ITPK1, ITGAE, C1QA, MAML2, IRF1, NDUFB7, SRP54, MMP9, PPP3R1, CTCFL, EZH2, VEGFC, HPGD, TAL1, IFNAR2, HLA-B, ST6GAL1, OPN3, CRP, NFATC1, NFKBIA, LYN, HSPB1, ADAM12, UBE2C, CASP7, LILRA3, TGFB2, HSP90B1, PRKCG, DDIT4, HERC6, MS4A2, JAK2, GLI1, DOCK9, FANCC, DDIT3, IRF8, ENTPD1, TBP, TREM2, AFDN, ENG, COL11A1, DUSP5, PBX1, COL3A1, CCR4, PTGS2, ARID2, PTCH1, CD163, BAIAP3, SLC39A6, RHOA, MUC1, RAD52, PLA2G2A, GUSB, ZAP70, TPO, IL1RN, WNT5B, MEF2C, KBTBD8, PYCARD, CALML6, CDH5, SRSF2, FOXA2, VHL, PIAS4, RPS6KA5, ITGB7, SFRP2, SPRY4, VSIR, RXRG, CD40, FLNA, AIRE, CSF1R, ACVR2A, EWSR1, TNFRSF17, MAPK10, IRF7, CPA3, ERO1A, IRAK1, SFXN1, BTK, SPINK5, CD14, CSF2, IDH2, WDR76, IL24, IFNGR2, SRR, HAVCR2, MYC, CR2, PRUNE1, CDH2, CLCF1, MARCO, NOD2, EIF2B4, ETV4, TMUB2, JUNB, VEGFA, IL12B, CCL25, EPOR, APOE, TAPBP, CD33, BCL2, ABCF1, TNFRSF12A, IRAK3, PLD1, IL18R1, DUSP2, PRKAR2A, BAD, IL5, CD8A, PITX2, IL1R2, ENO1, CASP3, PRKAA2, NDUFB1, ETS1, CACNA2D2, FEN1, SELL, PARP12, ECSIT, GZMK, KDR, WRN, SKP1, TMEFF2, AICDA, ROCK1, BCOR, CCNE1, FCGR1A, FCER1A, UBC, BRCA2, FGF14, CMTM6, TRAF7, SOD1, PRKACB, AMER1, CDKN2C, CCL16, DDX43, FANCL, ITGB8, KRAS, CST2, NSD3, TIRAP, C1QB, TOX, CD74, CCR9, IRF4, POLR2D, CXCL6, FGF12, KEAP1, FGF10, NLRP3, NDC80, MAVS, WNT4, TTR, IL27, NLRC5, APP, NOX1, SYK, COL4A6, ACOT12, GHR, FCER2, ADORA2A, HNF1A, CD68, CAMK2B, BMP2, MS4A6A, IFT70A, RBX1, EPCAM, PPARG, RHOB, SPANXB1, TNFRSF10D, CD40LG, IL22RA1, IL16, ERCC6, CCL2, RAG1, ACSF3, TRIM21, MAGEC2, BDNF, APOB, LGALS3, SELENOK, LRP1, HK2, BBC3, PDK1, CD4, PSMB7, CACNA2D3, PLA2G10, PTCD2, LEFTY1, SHC4, FUT4, IL18, SPRY2, ITGAX, TBC1D10B, GTF3C1, SF3A1, SGK1, SPACA3, ADA, BMP4, ALDOC, NID2, CD79B, TNF, ANP32B, FGF18, CES3, IL13RA2, PKP3, GLS, XPA, JAK3, TNFRSF13C, CACNA1G, CASP8, FSTL3, MCL1, HDAC2, CDKN2B, IL17RB, MAP2K1, CXCL14, ILF3, AKT3, NOD1, IBSP, MLPH, IFNL2, RIMKLA, FGF3, IKBKE, EP300, SH2B2, TNFSF4, PLOD2, FGF8, IGF1R, CALML3, PPP3CB, IL22RA2, CD84, JADE1, G6PD, FOLH1, ME2, WNT7B, TNFAIP6, MR1, MCM2, IL3, NFAM1, KDM6A, SMAD3, COL17A1, MCAT, FANCG, POLR2A, FPR3, CLU, BRD3, PSAT1, IDO1, KMT2D, CLEC6A, SPO11, MAPK14, SMO, PDGFC, MAGEA1, IRAK4, GADD45G, SETD2, FGF20, CD37, PRKCD, STAG2, XCR1, CLEC4A, FGFR1, POLB, KLRG1, FOS, TP53, CD2, SOCS2, OASL, IL15RA, ABCB1, HLA-DRA, PIK3CD, TP73, KLRB1, CD69, OAZ1, CCL21, PVRIG, LEPR, B2M, IFIT3, CD55, JAML, IL10, CDH1, COL1A1, ISG20, CTAGE1, MLF1, IL17A, PPP3R2, ICAM5, CHEK2, CMTM4, HDAC1, CKLF, IL23A, DST, BAG1, BCL10, RNLS, ATR, NCAM1, GRIN2A, NTRK2, NFKBIE, IL5RA, REN, MCM5, CCR1, CTSG, P2RY13, P4HA1, FCGRT, RPS6KB1, TBXAS1, WNT10B, PFKFB3, IL17RA, CD22, MELK, CCL24, TAP1, MFGE8, HDC, ANGPT2, C4B, ICAM3, LGR5, IL26, CDH11, ATP11C, E2F3, HMGA2, CD7, TNFRSF10B, MGMT, EFNA5, GPX1, H2AX, GNGT1, MNX1, LY96, TPTE, ANGPT1, RAC2, ADH4, RIPK3, PECAM1, FOSL1, PLA2G4F, MAP2K6, NUPR1, GPI, PPP3CC, CD5, JAG1, SMC1A, CDKN1B, BAGE, ZEB1, CUL1, CSF1, LDHB, ESR2, CD6, HLA-E, MIF, CBL, SERINC1, LAIR1, GNA11, TNFRSF8, NR4A3, FGF23, PRLR, APLNR, NODAL, MEFV, CCL15, TGFB1, MAPK3, ID1, NTF3, PDGFB, PRL, TNN, TSLP, CACNA1D, STAT6, CCNB3, TMEM45B, CXCR6, PRKACG, ITGAM, C1R, LTBR, RASA4, ITCH, HLA-DMA, PRMT8, KRT7, ASNS, TIAM1, LIFR, STAT4, ROBO4, DACH2, CCL28, IFNA2, CDKN2A, H3C8, ASL, MMRN2, HSPA2, SYT17, LEF1, MAP2K4, FGFR2, VEGFD, IL1RAPL2, LILRB2, PRG2, CD3D, EIF2AK2, CD8B, SMAP1, APOA2, MAP3K20, CCNA2, NUMBL, DEPTOR, CLEC14A, CCL14, TBK1, RASGRF1, RAC3, EFNA1, ORC6, ASPNAT, C5, ITGA4, SMAD5, H3-5, SDHA, FAP, PMEL, FGF6, RAD50, RSAD2, RRAS2, KAT2B, PLK1, BST1, CACNG4, CDK6, SUV39H2, GATA2, GAS1, MME, MASP1, TWIST2, SREBF1, SOST, MAGEC1, KDM5C, CREBBP, ASCL1, BBS1, TLR6, NPM1, CEP55, ARMH3, CXCL16, FGF17, COMP, C1S, LAG3, TNFSF10, STC1, TNFRSF25, GADD45A, GLUL, FGF2, DLL4, SOX2, CD86, HLA-DRB3, ZEB2, RIPK2, S100A8, CD200, TNFSF11, HLA-DPA1, CD27, PBRM1, STAT5B, CYP19A1, NCOR2, BRD2, MTF1, NRP1, PTPRR, PHGDH, IFNAR1, NKX3-1, WNT11, TECR, CD24, ITGA3, APOA4, IL12A, MET, UQCRQ, PIK3CA, PIK3R1, IL33R, CD46, PRDM1, NKD1, TGFB3, NFATC2, HPRT1, PAK3, FZD4, NT5E, MYCN, OAT, NKX2-1, LAMB3, AMH, JUP, IL20RB, FEZ1, SPINK1, CCL26, MCAM, TNFRSF13B, RRM2, CIC, RPS27A, PGR, FLNB, CTAG1B, TNFRSF10C, EGR2, RRAD, ATG16L1, FLG, FN1, CRLF2, NEFL, TPM4, LILRA1, LTF, ACVR1B, SHC2, CREB5, LCN2, CD44, SERINC5, DIPK2B, ATF3, CSF2RB, POLR1B, PARP4, FGF22, ARG1, SIRPA, REL, HACD2, DTX1, KRT10, ATRX, ISG15, IL13, CCL23, IHH, CCL20, CEBPA, PLA2G4E, E2F4, MAP3K1, WNT2, CX3CL1, CACNA1C, GLI3, SRD5A2, CDC6, TLR9, CCL11, CDC25C, CEACAM3, TRAF3, THEM4, HLA-DQA2, MSH2, MPO, EBI3, CD38, CFD, TNFRSF1B, ERG, NFKBIZ, DKK4, MAPK8, NOS3, HHEX, ZBTB20, WEE1, ROR2, MAPKAPK2, BID, COL4A3, TICAM2, GSK3B, SAA1, TCF7, NR3C1, CLEC5A, CNOT2, HSD17B8, FZD10, ICAM1, KIR3DL3, FCER1G, ELANE, CREB3L1, EHHADH, TERT, P4HA2, ICOSLG, F13A1, POU2F2, IL19, CD80, SOD2, FOXM1, AURKB, MAGEA12, ALK, CMKLR1, NDUFA12, ATG12, MRPL19, HLA-DQA1, TXN2, ID4, CXCR5, REPS1, BNIP3L, MAPK8IP2, HLA-DPB1, CCNA1, SNAI2, CD1D, SERINC3, CDC25A, CXCL5, SIRT4, CCND3, SKP2, DKK1, CD3G, GBP4, FZD3, NDUFS7, SLC16A2, TFRC, IL36R, IFNGR1, POLD1, LEFTY2, CLEC7A, BCL6B, JAK1, HOXA11, ASPG, SELPLG, CCL19, TLR2, SNCA, FLT3LG, STING1, TCL1A, RIPK1, C4BPA, MERTK, UQCR11, BNIP3, IFI27, TNFRSF18, CACNG6, ID2, TYMS, CDC25B, LTB, HMGA1, OTC, ULBP2, LAMB4, NGF, WNT16, CD19, MSRB2, C1QBP, MMP11, MSH6, PBK, UBB, ATG5, MAPK9, CXCL11, BCL2L1, TPI1, PIK3R5, IFI35, SPA17, RASGRF2, HLA-F, ACTB, EYA1, FADD, HSD11B1, PLCB4, TGFBR2, MTOR, L1CAM, FBP1, TANK, NDUFA13, PPP3CA, CXCR4, ELOB, E2F5, ITGB1, IL6ST, FZD1, SOS2, CXCL10, GDF15, EPO, GIMAP4, LAMP1, SOX9, ALKBH2, FANCB, MFNG, NDUFS8, CD70, SERINC2, AKAP1, CENPF, STAT1, FLT3, GABPA, ITGB2, PDGFA, CEBPE, PTGDR2, SPIB, NDUFA11, MNAT1, PML, CR1, NTRK1, PRKCA, VCAN, ICOS, SOX17, THBD, BAX, CD28, DPP4, STK11, EOMES, TWF1, CARD9, SERPINB5, EGF, CCL22, CFP, IRF9, CD34, FOXJ1, CLEC4C, ESR1, IL4R, TSPAN7, BLK, FANCF, TOLLIP, PLAUR, PPP2R1A, GPX4, MAPK8IP1, RORC, BIRC3, CDC7, MYB, YTHDF2, C7, BAP1, CHIT1, PAX3, TLR3, TNFAIP3, PC, GBP2, TCF7L1, PLA2G3, APOM, HOXA9, PDPN, KYAT1, RAC1, MTF2, SMPD3, SLAMF7, TNFSF15, IFITM2, LTBP1, PROM1, HAMP, TFE3, SMC3, BTLA, UTY, PIK3CB, TET2, LYZ, STAT3, MCM4, RPTOR, GZMH, COL5A2, SIGLEC8, COX5B, NOS2, CCL27, CD207, CD47, TNFSF12, FGF19, PSPH, DTX3L, PRKAR2B, MAP3K8, FGF11, TFEB, MBNL1, STMN1, IL4, LY9, CXXC4, GRIN1, EPHA2, IL3RA, NECTIN1, SLC2A1, SELE, NASP, KITLG, PSMC4, ZBTB32, TLR10, EDN1, GZMA, WNT2B, NF1, CCR5, MDM2, COL11A2, SH2D1B, IL11, ITGB6, TYK2, PARP9, GDF6, PCNA, PKM, DAB2, NRAS, CCL18, NCF4, PMCH, CD99, CHUK, KRT18, BMP8A, ACTR3B, PLA2G4A, LAMC2, DAXX, APH1B, NANOG, CD36, LAMA3, CTSS, RET, PPP2R3A, MDM4, IL21R, ATP5ME, NOTCH2, TRAF2, ITGB4, SOX10, ATG10, EFNA2, COL2A1, FGF5, MIA, TRAT1, EXO1, MMP3, MICA, IL10RA, LILRB1, CARD11, FUT8, POU2AF1, CXCL2, AKT2, IL2RB, RUNX1, FGF7, NAALAD2, CD209, PIK3CG, CXCL12, C5AR1, FAS, TTPA, TAB1, GNAS, PTTG2, PYCR1, FAAP24, BLNK, GPT, IL7R, PSMB2, CXCL9, NAT1, DUSP8, TAP2, TMEM140, KLF4, ITGAV, GPR160, SBNO2, FCN1, HMGN5, TNFSF9, FGFR4, LRP6, CACNB3, SP1, BMP5, IL1RAP
Column: 12967_2024_5511_MOESM12_ESM.xlsx-All_DEG-Gene

Genes (60): PLAU, VCAN, E2F4, SMC1A, H3C2, RRM2, MIF, GADD45A, THY1, PLOD2, BAD, PPP3CB, TPM1, ITGAV, GOT2, FAP, NDUFA7, TOP2A, SERINC2, CDC20, CPSF7, PSMC4, NDUFB1, MAP2K2, GPI, FN1, VEGFB, ITGB6, ELK1, HRAS, UQCR10, ADAM12, PTPN11, LAMC2, STMN1, COL27A1, COL5A1, TFDP1, SFRP2, PPP3R1, ITGA5, SMARCB1, COL6A3, DOCK9, MBNL1, TBL1XR1, HLA-DRB5, ETS1, HPRT1, NDUFS8, COL5A2, BIRC5, RELA, CDK4, P4HA1, PSMB7, UQCRQ, THBS1, NDUFA2, NPM1
Column: 12967_2024_5511_MOESM12_ESM.xlsx-Up-Gene

Genes (174): ALDOC, ITGA2B, P2RY13, IL36R, NEIL1, SIRPB2, MAGEC1, PLA2G10, MNAT1, HLA-DRB4, VEGFD, RPTOR, MPO, SMPD3, CD70, IL15RA, CXADR, WRN, ARNT2, HSPA6, DLL4, FAM124B, GNLY, DDIT3, INHBB, CEBPA, GMIP, SMAD9, ITGB7, FAS, HLA-DPB1, DTX3, SHC4, CD40, TNFRSF13B, PTTG2, TNN, PRKACG, CLEC14A, FCAR, SERPINB2, SIGLEC1, TIE1, SELPLG, EBI3, TNFSF12, HLA-DQA2, MASP1, MST1R, C8G, COL4A6, IL12RB1, SH2D1B, C2, IBSP, RBP4, SELP, COL11A2, PRKAR2B, PRM1, IL22RA1, KBTBD8, FCER1A, PCK2, FGF9, CXCL13, SPANXB1, PTCD2, FBP1, AFDN, POLR2J, TNFRSF9, WNT10A, SPRY2, PRKCE, GATA2, SMAP1, RASAL1, CDC14B, CD8B, GZMA, PPARGC1A, TRIM21, GADL1, SHC2, MAP4K2, PLA2G4E, IL16, SSX4, SFRP1, PGPEP1, TNFSF11, WIF1, PRF1, TMEFF2, LILRA3, TXK, SKP1, SPACA3, STAT5B, DUOX1, HDAC11, RASGRP1, LY86, IL34, ZIC2, SNAI1, CASP12, ADH4, FGF21, PRG2, CXCR1, ACTR3B, DLL3, TNFRSF11B, SRR, ID4, FLT3, GRIN1, FCRL2, CDKN1C, HHEX, CYP19A1, ITGAX, IL13, TNFSF15, NFAM1, SIGLEC8, CD22, HPGD, ITGAM, MIA, BATF3, TBK1, SIGLEC5, RORC, LEFTY2, MTF1, TAB1, RASGRF2, DEFB1, CEACAM3, XCR1, RPS6KA5, TLR7, IL25, LEPR, CD200, NOD2, CXCR6, PAX3, MAP3K5, FGF2, TLR9, SGK2, FGF20, MSR1, MYB, RAG1, NOX1, FLT3LG, IL2RB, PRUNE1, HSD11B1, ICAM2, C3AR1, IL20RA, NANOG, CD1E, FGF16, MAP3K14, CEBPE, NFKBIE, CD27
Column: 12967_2024_5511_MOESM12_ESM.xlsx-Down-Gene

Paper: PMC11323585
